Source: Rummagene, which extracts columns of genes from supplementary tables. Genes are given as human symbols even where the study used another organism, and not in the table's order.

Genes (8): C3 CCL2 IL15 LCN2 PF4 SERPINE1 TIMP1 TNFSF12
Column: 13075_2016_Article_1120.nxml--Analyte
Caption: been proposed as potential LN activity-specific biomarkers in adult and pediatric SLE patients [7–9, 11–2**3**]  Results of the ROC analysis for diagnosis of ALNAdiponectinPAI-1IL-15PF4TIMP-1sVCAMMCP-1TWEAKNGALAlbuminCreatinineC3anti-dsDNA

Paper: PMC5050957
